Paper: PMC8581057
Source: Rummagene, which extracts columns of genes from supplementary tables. Genes are given as human symbols even where the study used another organism, and not in the table's order.

Column: mmc3.xlsx-EGA-ON_genes_in_IVO4c-Unnamed_1
Caption: were highly expressed in IVO4c compared with IVO2c, termed EGA-ON genes (Figure S1C and **Table S3**)  Table S3. Expression levels of EGA-ON and PFF-OFF genes among porcine PFF, IVO, and SCNT embryos, related to Figures 2, 4, and 7
Genes (1557): AAMP AAR2 AARSD1 AASDH ABCE1 ABCF2 ABHD11 ABHD5 ABL2 ABRAXAS1 ABT1 ACAD9 ACADS ACD ACIN1 ACO2 ACP5 ACTR8 ADAT3 ADIPOR1 ADIPOR2 ADPRS ADRM1 ADSS2 AEBP2 AGPAT1 AICDA AIMP2 AIP ALAD ALDH2 ALDH5A1 ALDOA ALG11 ALG2 ALG3 ALKBH1 ALKBH4 ALKBH7 ALKBH8 ALYREF AMDHD2 AMMECR1L ANAPC11 ANGPT2 ANKMY2 ANKRD54 ANTKMT AP1S1 AP2S1 AP4B1 API5 APOA4 APOE APP APRT ARGLU1 ARHGDIA ARL2 ARL5B ARL6 ARMC6 ARPC2 ARPC3 ARPP19 ARRDC2 ARSL ASB8 ASNSD1 ATAD2B ATF1 ATF3 ATF4 ATF6B ATG101 ATG13 ATG14 ATG3 ATG4B ATP1A3 ATP1B3 ATP5F1B ATP5F1C ATP5F1D ATP5F1E ATP5MK ATP5PD ATP5PF ATP6V0C ATP6V0E1 ATP6V1E1 ATRIP ATXN7L3 AUP1 AZI2 AZIN1 B2M B3GALT6 B3GNT2 B4GAT1 B9D1 B9D2 BAD BAMBI BASP1 BATF3 BAZ2A BCAP31 BCAS2 BCDIN3D BCKDHA BCKDK BCL7B BCLAF1 BDP1 BECN2 BICD2 BID BIRC5 BLOC1S2 BLOC1S6 BLVRB BMP4 BNIP2 BOLA1 BOLA3 BORCS6 BRD2 BRD9 BRDT BRF2 BTAF1 BTF3L4 BTG3 BUD23 BUD31 BYSL BZW1 BZW2 C1D C1QBP CA3 CACYBP CAPN1 CBX3 CBX5 CCDC124 CCDC137 CCDC174 CCDC47 CCDC51 CCDC59 CCDC86 CCL25 CCNB1IP1 CCNC CCND2 CCNDBP1 CCNL1 CCNL2 CCNQ CCT6A CD14 CD200R1 CD3E CD46 CD63 CD86 CD9 CDA CDADC1 CDC23 CDC26 CDC37 CDC42 CDCA5 CDK1 CDK10 CDPF1 CDR2L CDS2 CDT1 CDV3 CEBPD CEBPG CENATAC CENPX CEP192 CEP55 CFAP20 CFL1 CHAC1 CHCHD2 CHCHD4 CHMP1A CHMP2A CHMP4A CHPF CHST4 CHTF8 CHTOP CIRSR CKMT1A CKS2 CLDN6 CLDN8 CLK1 CLK4 CLP1 CLPP CMSS1 CMTR2 CNBP CNIH1 CNOT1 CNOT2 CNOT9 COG8 COL1A1 COPE COPS8 COPS9 COQ10B CORO1B COX17 COX6A1 COX6C COX7A2 CPA1 CPSF6 CPT1A CRABP2 CRELD2 CRYL1 CSE1L CSNK1A1 CSRNP1 CST3 CSTF1 CSTF2T CSTF3 CTBS CTCF CTH CTNNBIP1 CTPS1 CTSV CUL2 CUTC CWC15 CWF19L1 CXCL13 CXCR4 CYB561 CYB5B CYTH2 DAP3 DBF4 DBR1 DBX1 DCAF13 DCAF17 DCK DCPS DCTN2 DCUN1D5 DDX1 DDX23 DDX27 DDX28 DDX39A DDX39B DDX3X DDX47 DDX49 DDX5 DDX51 DDX56 DDX6 DEGS1 DERL1 DGCR2 DHPS DHRS7 DHX15 DIABLO DIPK1C DIS3 DKKL1 DLD DLST DMTF1 DNAJB1 DNAJB11 DNAJB9 DPCD DPH1 DPH2 DPM1 DPM2 DPPA2 DPRX DPYSL2 DRC12 DRG1 DRG2 DTNA DTYMK DUS2 DUS3L DUSP1 DUSP11 DYNC1LI1 E2F7 EAPP EBNA1BP2 ECD ECPAS EED EEF1AKMT2 EEF1B2 EEF1D EEF1E1 EEF2 EFHD1 EFNA5 EIF1 EIF1AD EIF1AX EIF1B EIF2B2 EIF2B4 EIF2S1 EIF2S2 EIF2S3 EIF3A EIF3B EIF3D EIF3G EIF3H EIF3M EIF4A1 EIF4A3 EIF4B EIF4E2 EIF4G1 EIF5A EIF6 ELL2 ELMOD2 ELOB ELOC ELOF1 ELP5 EMC1 EMC3 EMC4 EMC7 EMD EMG1 EPCAM ERBB3 ERGIC3 ERH ESCO1 ETF1 ETHE1 ETNPPL EWSR1 EXO5 EXOC2 EXOC8 EXOSC10 EXOSC2 EXOSC3 EXOSC4 EXOSC6 F11R FABP3 FABP5 FADD FAF2 FAM111A FAM114A2 FAM174A FAM32A FAM76A FAM91A1 FANCB FARSA FASTKD3 FASTKD4 FASTKD5 FAU FBXO45 FBXO8 FCF1 FEM1A FEN1 FEZF1 FH FHL3 FIS1 FKBP2 FKBP3 FKBP4 FMR1NB FOLR1 FOS FOXM1 FRAT2 FRG1 FTL FUBP1 FUS FXN GABPB1 GAL3ST3 GALE GALM GALT GANAB GCH1 GCSH GDF3 GDNF GDPGP1 GEMIN2 GEMIN4 GEMIN5 GEMIN7 GET3 GFUS GHITM GIGYF2 GLA GLIPR2 GMEB1 GMPPA GMPPB GNAS GNG5 GNL2 GNL3 GON7 GPANK1 GPATCH4 GPATCH8 GPBP1 GPBP1L1 GPD2 GPN3 GPR142 GPRC5C GPS2 GPX6 GRAMD1B GRB2 GRWD1 GSC GSPT1 GTF2F1 GTF2H1 GTF2H2 GTF2H3 GTF2H4 GTF3C5 GTPBP4 GTSE1 H2AZ1 H2BC5 H3-3A HARS1 HAUS7 HBP1 HBS1L HCN4 HDDC2 HDHD3 HELZ2 HEMK2 HENMT1 HES6 HEXA HINFP HIPK3 HM13 HMBS HMGA1 HMX3 HNRNPA2B1 HNRNPC HNRNPDL HNRNPH2 HNRNPH3 HNRNPK HNRNPL HNRNPM HOXD3 HPCA HSD17B10 HSH2D HSPA4 HSPA8 HSPBP1 HTR1F HTRA2 HUS1 HYCC2 IAH1 ICMT IDH2 IDH3B IDH3G IFI30 IFI6 IFRD1 IFT25 IGF2 IGF2BP1 IGHMBP2 IGSF3 IHH IKBKB IL10RB IL17RD IL2RG ILF2 ILF3 IMP3 IMP4 IMPA1 INAFM1 INO80C INPP5K INTS11 INTS5 INTS6L IPO11 IPO5 IRAK1BP1 IREB2 IRF1 IRF8 IRF9 ISG20L2 ITGB1BP1 ITM2B ITPRIP JCAD JMJD6 KAT14 KAT7 KBTBD2 KCNIP1 KCNJ14 KCTD20 KCTD6 KDELR1 KDF1 KDM5C KHDC4 KIAA1143 KIAA1549 KIN KLC4 KLF10 KLF17 KLF4 KLF8 KLHL12 KLHL26 KNOP1 KPNA1 KRI1 KRTCAP3 KTI12 L3MBTL2 LAMP2 LAMTOR2 LAMTOR3 LAMTOR4 LASP1 LDHB LENG1 LETM2 LEUTX LGALS1 LGMN LHB LIN9 LIPG LMAN1 LMAN2L LMO1 LMO4 LPAR2 LPCAT3 LPCAT4 LRIF1 LRPAP1 LRRC42 LRRC57 LRRC75A LSG1 LSM1 LSM14A LSM2 LSM4 LTO1 LYAR LYPD4 LYSET MAD2L1BP MAGOHB MALSU1 MAN2B1 MANF MAP1LC3B MAPK1IP1L MARVELD1 MAT2A MATR3 MBIP MCAT MCFD2 MCL1 MCM8 MCOLN2 MCPH1 MCRS1 MDH2 MDK MED10 MED11 MED18 MED19 MED26 MED8 MED9 MEPCE METAP1 METTL16 METTL26 METTL2A METTL5 MFGE8 MFSD2A MGAT2 MICAL1 MID1IP1 MIDEAS MIMS1 MINDY1 MIOX MIS12 MIX23 MMP28 MMS19 MOB1A MOSPD1 MOSPD3 MPC1 MPDU1 MPHOSPH10 MPHOSPH6 MPLKIP MPV17L2 MPZL3 MRM3 MRPL1 MRPL12 MRPL17 MRPL19 MRPL2 MRPL20 MRPL22 MRPL24 MRPL28 MRPL36 MRPL38 MRPL39 MRPL4 MRPL40 MRPL42 MRPL45 MRPL46 MRPL48 MRPL49 MRPL50 MRPL51 MRPL53 MRPL55 MRPL9 MRPS11 MRPS12 MRPS15 MRPS18A MRPS18B MRPS18C MRPS33 MRPS34 MRPS7 MRPS9 MRTO4 MSRB1 MTA2 MTERF1 MTMR11 MTO1 MTPN MTRF1 MTRF1L MTX2 MTX3 MUL1 MVB12A MYADM MYBBP1A MYC MYL4 MYOZ1 N4BP1 NAA11 NAA20 NABP2 NACA NANOGNB NANP NARS1 NAT9 NCBP1 NDUFA13 NDUFA2 NDUFA3 NDUFA7 NDUFA9 NDUFAB1 NDUFAF4 NDUFAF5 NDUFAF6 NDUFB11 NDUFB3 NDUFB6 NDUFB7 NDUFB9 NDUFC1 NDUFS1 NDUFS3 NDUFS7 NDUFS8 NDUFV1 NDUFV3 NECTIN2 NEDD8 NEK9 NELFCD NELFE NEU1 NFYA NFYB NHERF1 NHP2 NHSL3 NIP7 NIPA2 NISCH NKIRAS2 NKX2-2 NLE1 NMD3 NME1 NOAZFP NOB1 NOC2L NOC3L NOL11 NOL12 NOL7 NOL9 NOLC1 NOP10 NOP14 NOP16 NOP2 NOP56 NOP58 NOP9 NOSIP NPTX2 NR5A2 NRF1 NSA2 NSD1 NSDHL NSFL1C NSUN4 NSUN5 NT5C NTAN1 NUCB1 NUCLEOLIN NUDC NUDCD3 NUDT2 NUDT22 NUDT7 NUFIP1 NUFIP2 NUP153 NUP62 NUP98 NXF1 OARD1 OGT OIP5 OPRM1 ORC1 ORMDL2 OSER1 OSGEP OSTM1 OTUB1 OTUD6B OVCA2 PA2G4 PAAF1 PABIR1 PABPC1 PAF1 PAIP2 PAK1IP1 PAQR7 PARD6B PARP11 PARS2 PCBP2 PCF11 PCGF1 PCID2 PCYOX1 PDAP1 PDCD10 PDCD11 PDE12 PDHB PDIA4 PDRG1 PDS5B PELP1 PERP PET100 PEX16 PGAM1 PGAP2 PGLS PGM1 PGM2 PHLDB3 PHOSPHO1 PHYHD1 PIF1 PIGBOS1 PIGH PIGX PIK3R4 PIM2 PIN1 PIP4P1 PIP5K1A PIP5KL1 PITX2 PIWIL2 PLA2G15 PLBD1 PLD3 PLEKHD1 PLP2 PLPBP PLTP PMAIP1 PMM2 PMPCB PNKD PNO1 PNPO PNRC1 POFUT2 POLA2 POLE3 POLR1B POLR1C POLR1D POLR1F POLR2B POLR2D POLR2F POLR2G POLR2I POLR2K POLR3E POLR3F POLRMT POM121C POMGNT2 POP4 POP7 POU2F1 PPAN PPIB PPM1G PPM1N PPP1R10 PPP1R15A PPP1R2 PPP1R7 PPP1R9B PPP4C PPT2 PQBP1 PRDX4 PRDX5 PRDX6 PRELID1 PRELID2 PRKAA1 PRKAG2 PRKCQ PRLHR PRMT7 PROKR1 PRORP PRPF19 PRPF31 PRPF38A PRPF39 PRPS1 PRR13 PRRC2C PRTFDC1 PSAP PSMA6 PSMB4 PSMB5 PSMB7 PSMC5 PSMD13 PSMD6 PSMD7 PSME3 PSMF1 PSMG2 PSPC1 PSRC1 PTBP1 PTCD1 PTCD3 PTGES PTGES3 PTHLH PTMA PTPN1 PTPN2 PTPN22 PTPRA PTPRU PTRH1 PTRH2 PUF60 PUM1 PURB PUS3 PYROXD1 QTRT2 R3HCC1 RAB11A RAB18 RAB1A RAB24 RAB38 RAB3IL1 RAB5A RAB5C RABAC1 RABIF RACK1 RAD21 RALY RAN RANBP1 RANBP3 RANBP6 RAP1B RARS1 RBCK1 RBM12 RBM14 RBM18 RBM19 RBM22 RBM23 RBM25 RBM3 RBM34 RBM42 RBM5 RBM7 RBM8A RBMX RBMX2 RC3H1 RCL1 RCN2 RELA REN REST REV3L RFC3 RFK RFLNA RFPL4B RFX1 RHEBL1 RHOA RHOT2 RIMKLB RLN3 RMP64 RNASE4 RNASEH2C RNASEK RNF11 RNF128 RNF141 RNF167 RNF216 RNGTT RNH1 ROMO1 RPE RPL10 RPL10A RPL11 RPL12 RPL13 RPL13A RPL14 RPL17 RPL18 RPL18A RPL19 RPL21 RPL22 RPL22L1 RPL23 RPL23A RPL24 RPL26 RPL26L1 RPL27A RPL29 RPL3 RPL30 RPL31 RPL32 RPL34 RPL35 RPL35A RPL36 RPL36AL RPL37 RPL37A RPL38 RPL39 RPL4 RPL5 RPL6 RPL7A RPL7L1 RPL8 RPL9 RPLP1 RPLP2 RPN1 RPN2 RPP25 RPP30 RPP38 RPP40 RPRD1B RPRML RPS10 RPS11 RPS12 RPS13 RPS14 RPS15 RPS15A RPS16 RPS17 RPS18 RPS19 RPS19BP1 RPS2 RPS21 RPS25 RPS26 RPS27 RPS27A RPS29 RPS3 RPS3A RPS4X RPS5 RPS6 RPS7 RPS8 RPS9 RPSA RPUSD2 RRAS RRP12 RRP1B RRP36 RRP7A RRP9 RRS1 RSL24D1 RSRC2 RSRP1 RTCB RTF1 RTF2 RTN3 RTN4 RUSC2 RWDD3 RWDD4 S100A14 S100A16 SAFB2 SAMD8 SAP18 SAP30BP SAR1A SAR1B SARAF SARS2 SAYSD1 SBNO1 SCAND1 SCNM1 SCO2 SDHAF1 SDHD SDS SEC24B SEC61A1 SEC61G SELENOF SELENOS SEM1 SENP3 SENP5 SERF2 SERGEF SERPINB5 SERPINF1 SERTAD1 SET SF1 SF3A1 SF3A2 SF3B4 SF3B5 SF3B6 SFPQ SFXN4 SGF29 SGK1 SH2D3C SH3BP5L SHF SHOC2 SIAH1 SIDT2 SIMC1 SIRT7 SKA2 SKA3 SKIC8 SKP1 SLC15A4 SLC16A1 SLC16A6 SLC25A11 SLC25A19 SLC25A3 SLC25A38 SLC25A44 SLC25A46 SLC28A2 SLC28A3 SLC2A3 SLC30A7 SLC31A1 SLC34A2 SLC35A4 SLC35B1 SLC35E4 SLC35H1 SLC37A3 SLC38A1 SLC39A3 SLC39A9 SLC3A2 SLC43A3 SLC6A8 SLC71A1 SLC7A6OS SLC9D1 SMAP2 SMARCAD1 SMARCC2 SMIM12 SMIM20 SMPD4 SMPDL3A SMUG1 SNAI1 SNAPC1 SNAPC3 SNF8 SNIP1 SNRNP200 SNRNP27 SNRNP35 SNRNP48 SNRPB SNRPC SNRPD2 SNRPD3 SNU13 SNUPN SNX4 SNX5 SOCS2 SOCS4 SORD SOX15 SP1 SP5 SPATA22 SPC25 SPDYC SPEN SPOUT1 SPR SPRY4 SPTA1 SPTLC2 SPTY2D1 SPX SQOR SREK1 SRM SRP14 SRP54 SRP72 SRPRA SRRD SRRM1 SRRT SRSF1 SRSF11 SRSF2 SRSF3 SRSF5 SRSF6 SRSF7 SSB SSBP1 SSR1 SSR2 SSR4 ST6GALNAC4 STAG2 STAR STARD3 STARD4 STBD1 STC2 STK16 STMN1 STRAP STX3 STXBP4 SUB1 SULT1E1 SUPT4H1 SUPT6H SURF2 SURF6 SYCP3 SYF2 SYN2 SYNGR2 SZRD1 TAC1 TAF1D TAF2 TAF4B TAF5L TALDO1 TBC1D13 TBC1D22B TBC1D8B TBCC TBL2 TBL3 TCEANC2 TCHP TDG TECR TEFM TEX264 TFAM TFAP2C TFB2M TFIP11 TFPT TGIF1 TGIF2 TGOLN2 TGS1 THAP12 THAP4 THAP7 THRAP3 THUMPD3 THY1 TIMM17A TIMM17B TIMM21 TIMM29 TIMM50 TIMM8A TIMM8B TIMM9 TKT TKTL1 TLNRD1 TM2D3 TM4SF5 TMA16 TMC4 TMED1 TMED2 TMED3 TMED5 TMED9 TMEM115 TMEM126A TMEM129 TMEM134 TMEM139 TMEM147 TMEM161B TMEM169 TMEM170A TMEM179B TMEM186 TMEM208 TMEM219 TMEM39B TMEM43 TMEM59 TMEM68 TMEM69 TMEM92 TMEM9B TMOD4 TMSB10 TMSB15A TMSB15B TMUB2 TMX1 TMX3 TNFRSF12A TNNI3 TNPO3 TOB2 TOE1 TOMM20 TOMM5 TOR2A TOX4 TP53RK TPGS1 TPM3 TPRKB TPT1 TRA2B TRAF6 TRAFD1 TRH TRIAP1 TRIB3 TRIM59 TRIM71 TRIML2 TRIP12 TRMT1 TRMT6 TRMU TRPV2 TRUB2 TSEN34 TSEN54 TSFM TSHZ2 TTC14 TTC19 TTF1 TUBA1A TUBA4A TUBB TUFM TUSC3 TUT1 TVP23B TXN2 TXNRD1 TYW1 TYW3 U2AF1 U2AF2 UBA52 UBA6 UBALD1 UBAP1L UBAP2 UBE2B UBE2D2 UBE2D4 UBE2M UBE3A UBE4A UBE4B UBL4A UBL5 UBL7 UBLCP1 UBQLN2 UBTF UBTFL1 UBXN6 UBXN7 UBXN8 UCK2 UHMK1 UMPS UQCR10 URI1 UROS USE1 USP10 USP12 USP3 USPL1 UTP15 UTP25 UTP3 UTP4 UXT VAMP8 VCF1 VCP VDAC2 VDAC3 VIM VKORC1 VPS33A VPS37B VPS39 VPS4A VSTM4 VTI1B WARS2 WASHC3 WDR33 WDR45 WDR46 WDR5 WDR53 WDR55 WDR74 WDR83 WIF1 XIAP XYLB YBX1 YIPF3 YIPF4 YJU2 YME1L1 YTHDF2 YWHAG YWHAZ YY1 ZBED5 ZBTB11 ZBTB35 ZBTB43 ZBTB48 ZBTB8A ZC3H11A ZC3H12A ZC3H7A ZCCHC10 ZCRB1 ZDHHC3 ZDHHC5 ZFAND2B ZFP42 ZFPL1 ZFR ZFYVE27 ZKSCAN1 ZMAT2 ZMAT5 ZNF114 ZNF148 ZNF217 ZNF23 ZNF24 ZNF296 ZNF33B ZNF408 ZNF410 ZNF500 ZNF524 ZNF622 ZNF638 ZNF668 ZNF671 ZNF786 ZNF789 ZNHIT1 ZNHIT3 ZNRD2 ZP2 ZP3 ZPR1 ZRANB2 ZSCAN4 ZZZ3
